Paper: PMC8137143
Gene lists read by software from the paper's tables and supplementary files (Rummagene). Names were converted to human gene symbols, whatever the organism studied; row order is not kept.

Column: elife-68068-fig3-data1.xlsx-Predicted_ADs_in_human_TFs-Unnamed_5
Caption: and smoothed with a 9-aa moving average. See also Figure 3—figure supplement 1A–C and **Figure 3—source data 1**  ADs predicted in human and virus proteins and core ADs predicted in yeast.Protein positions are 0-indexed and inclusive of start but exclusive of stop positions
Genes (209): AEBP1 AFF2 AFF3 AHCTF1 AHR ARHGAP35 ARID3A ARID3B ARID3C ATF4 ATF6 ATF6B BMAL2 BRD8 BTAF1 CAMTA1 CAMTA2 CEBPA CEBPD CEBPE CITED1 CITED2 CREB3 CREB3L1 CREB3L2 CREB3L3 CREB3L4 CREBRF CREBZF CSRNP1 CTNNB1 CXXC1 DBP DDIT3 DNAJC2 DNMT1 E2F1 E2F2 E2F3 E2F4 E2F5 E2F6 EGR3 ELF3 ELF4 EP300 EPAS1 ETV1 ETV2 ETV4 ETV5 EZH1 EZH2 FOS FOXJ1 FOXJ2 FOXJ3 FOXM1 FOXN1 FOXN2 FOXN3 FOXN4 FOXO1 FOXO3 FOXO4 FOXO6 GATA6 GMEB2 GON4L GRHL1 GRHL3 HIF1A HIF3A HLF HNRNPK HOXA2 HOXB2 HSF1 HSF2 HSF4 KDM5C KDM5D KLF1 KLF15 KLF2 KLF4 KMT2A KMT2B KMT2D LEUTX LMX1B MECOM MIER2 MIER3 MITF MIXL1 MLXIP MLXIPL MTA1 MTA2 MTF1 MYBL1 MYC MYCN MYOCD MYOD1 MYRF MYRFL NCOA1 NCOA2 NFAT5 NFATC2 NFATC4 NFE2L1 NFE2L2 NFE2L3 NFKB1 NOTCH1 NPAS4 NR3C1 NR3C2 NR4A2 PHF19 PHF20 POGZ POU5F1B PPARA PPARG PRDM5 PTF1A PTTG1 RELA RELB RFX7 RLF SIN3A SMARCC1 SOX11 SOX18 SOX4 SOX7 SOX8 SP6 SPIB SREBF1 SREBF2 STAT2 STAT6 SUPT6H TADA2A TADA2B TAF1 TAF1L TEF TFE3 TFEB TFEC TOX4 TP53 TP73 TPRX1 TRERF1 UBN1 YY2 ZBTB1 ZC3H4 ZFHX3 ZFHX4 ZFP42 ZFY ZMYM2 ZMYM3 ZMYM4 ZNF12 ZNF121 ZNF189 ZNF202 ZNF211 ZNF212 ZNF213 ZNF317 ZNF398 ZNF404 ZNF41 ZNF426 ZNF449 ZNF460 ZNF469 ZNF471 ZNF48 ZNF484 ZNF490 ZNF496 ZNF541 ZNF554 ZNF561 ZNF622 ZNF644 ZNF654 ZNF701 ZNF710 ZNF765 ZNF77 ZNF777 ZNF778 ZNF81 ZNF829 ZNF845 ZSCAN20

Column: elife-68068-fig3-data1.xlsx-Predicted_ADs_in_human_TFs-Unnamed_13
Genes (303): AEBP1 AFF2 AFF3 AHR AKNA ARGFX ARHGAP35 ARID2 ARNT ARNT2 ASCL1 ATF5 ATRX BCL6 BMAL1 BNC2 BRD8 BTAF1 C9orf40 CAMTA1 CDX4 CEBPB CEBPZ CRAMP1 CREB3L1 CTCFL DMTF1 DNAJC1 DNMT1 DUX4 E2F3 EGR2 EGR3 EGR4 ELF1 ENO1 EP300 ETV5 FOS FOXA3 FOXJ1 FOXJ3 FOXM1 FOXN1 FOXO1 FOXO3 FOXO4 GATA2 GATA3 GATA5 GCM1 GLI1 GLI2 GLI3 GMEB1 GON4L GPBP1L1 GRHL1 GRHL2 GRHL3 HBP1 HDAC1 HDX HIVEP1 HMG20B HMGXB3 HOXD4 HSF2 HSF5 IKZF4 IRF1 IRF6 ISL1 JPH2 KDM3A KDM5A KDM5B KLF8 LCORL LHX1 LHX4 LHX5 LMX1A LRRFIP1 LRRFIP2 MACC1 MAF MAFB MESP1 MGA MIER1 MIER2 MIER3 MITF MLLT1 MLXIPL MSGN1 MTA3 MTF1 MXD3 MYB MYBL2 MYCL MYF5 MYNN MYOCD MYRFL MYSM1 NANOG NANOGP8 NCOA1 NCOA2 NCOA3 NEUROD1 NFE2 NFE2L2 NOBOX NPAS2 NR2C1 NR4A1 OTX1 PEG3 PGR PHF20 PHTF1 PKNOX2 PRDM1 PRDM15 PRDM16 PRDM2 RAI1 RCAN1 RCOR1 REL RELB RORA SATB1 SCAND3 SIN3A SIRT1 SLC2A4RG SMARCC1 SMARCC2 SNAPC2 SNAPC4 SOHLH1 SOX10 SOX12 SOX17 SOX7 SOX9 SP8 SPDEF SPI1 SREBF2 STAG1 STAT1 STAT3 STAT4 STAT5A STAT5B STRN3 SUPT4H1 SUPT6H TADA2A TAF1 TAF12 TARDBP TBPL2 TCF12 TCF3 TCF4 TEAD2 TET1 TET3 TFCP2 TFE3 TFEB TOX TOX3 TP63 UBN1 UBP1 WDHD1 WIZ ZBED1 ZBED4 ZBTB16 ZBTB33 ZBTB38 ZBTB39 ZBTB43 ZBTB44 ZBTB7B ZBTB7C ZC3H4 ZC3H6 ZEB2 ZFAT ZFHX3 ZFHX4 ZFP28 ZFP36L1 ZFP41 ZFP69 ZFPM2 ZFX ZFY ZIM2 ZKSCAN1 ZKSCAN8 ZMYM3 ZNF124 ZNF14 ZNF148 ZNF155 ZNF18 ZNF184 ZNF197 ZNF20 ZNF223 ZNF225 ZNF229 ZNF23 ZNF230 ZNF248 ZNF263 ZNF274 ZNF282 ZNF283 ZNF286A ZNF287 ZNF292 ZNF300 ZNF304 ZNF320 ZNF331 ZNF333 ZNF341 ZNF354C ZNF37A ZNF394 ZNF420 ZNF423 ZNF425 ZNF436 ZNF44 ZNF444 ZNF446 ZNF451 ZNF454 ZNF460 ZNF468 ZNF469 ZNF507 ZNF521 ZNF526 ZNF532 ZNF555 ZNF562 ZNF566 ZNF57 ZNF572 ZNF582 ZNF592 ZNF597 ZNF611 ZNF615 ZNF624 ZNF641 ZNF644 ZNF646 ZNF649 ZNF654 ZNF655 ZNF669 ZNF674 ZNF7 ZNF70 ZNF710 ZNF711 ZNF713 ZNF74 ZNF746 ZNF75D ZNF772 ZNF774 ZNF786 ZNF813 ZNF821 ZNF84 ZNF844 ZNF852 ZNF860 ZNF875 ZSCAN1 ZSCAN12 ZSCAN18 ZSCAN20 ZSCAN25 ZXDA ZXDB ZZZ3
